Paper: PMC10364387
Gene lists read by software from the paper's tables and supplementary files (Rummagene). Names were converted to human gene symbols, whatever the organism studied; row order is not kept.

Column: 12885_2023_10897_MOESM3_ESM.docx-0-AACS
Caption: Supplementary Material 3
Genes (21): AACS, ABCA1, ABCA12, ABCA5, ABCG1, ABCG4, ACACA, ACACB, ACADL, ACADVL, APOC1, APOC2, APOE, APOM, ARV1, CD36, CETP, CYP51A1, DGAT2, DHCR7, EGF

Column: 12885_2023_10897_MOESM3_ESM.docx-0-EHD1
Caption: Supplementary Material 3
Genes (21): EHD1, ELOVL6, EPHX2, ERLIN1, ERLIN2, FASN, FDFT1, FDPS, FGF1, GGPS1, GNB3, GPAM, GPLD1, GPS2, GRAMD1C, HMGCR, HMGCS1, IDI1, INHBA, KPNB1, LDLR

Column: 12885_2023_10897_MOESM3_ESM.docx-0-LDLRAP1
Caption: Supplementary Material 3
Genes (21): LDLRAP1, LPL, LRP1, LRP6, LRP8, LSS, MBTPS1, MLC1, MSR1, MVD, MVK, NFE2L1, NFKBIA, NFYB, NFYC, NPC1, NPC2, NR1H2, NR1H3, NR1H4, PLTP

Column: 12885_2023_10897_MOESM3_ESM.docx-0-PON1
Caption: Supplementary Material 3
Genes (21): PON1, POR, PPARA, PPARD, PPARG, PRKAA1, PTCH1, RAN, SCAP, SCARB1, SCD, SEC14L2, SIRT1, SMO, SOAT1, SOD1, SP1, SQLE, SREBF1, SREBF2, STX12
